Paper: PMC6748147
Gene lists read by software from the paper's tables and supplementary files (Rummagene). Names were converted to human gene symbols, whatever the organism studied; row order is not kept.

Column: 41418_2018_Article_231.nxml--Target
Caption: compounds and synthetic derivatives as inhibitors have been reported to inhibit RNA splicing (Table **3**)  Small molecules as drugs for inhibiting RNA splicing in cancerAPAF1ARBTKRBM39SF3bStep 1SRSF3SR
Genes (5): APAF1 AR BTK RBM39 SRSF3
